Source: Rummagene, which extracts columns of genes from supplementary tables. Genes are given as human symbols even where the study used another organism, and not in the table's order.

Genes (20): ADAMTS4 ADAM10 PICALM SCIMP ECHDC3 CD2AP HS3ST1 MS4A6A BIN1 ABI3 CLNK KAT8 ZCWPW1 CASS4 CR1 CD33 SORL1 APH1B EPHA1 SLC24A4
Column: main.nxml--Nearest_gene
Caption: A GRS was generated using 22 genome-wide significant variants (**Table 1**)  List of SNPs included in non-APOE genetic risk score based on genome-wide significant variantsADAMTS4CR1BIN1CLNKHS3ST1CD2APZCWPW1EPHA1CLU/PTK2BECHDC3MS4A6APICALMSORL1SLC24A4ADAM10APH1BKAT8SCIMPABI3AC074212.3CD33CASS4

Paper: PMC9114685
